Paper: PMC2628623
Source: Rummagene, which extracts columns of genes from supplementary tables. Genes are given as human symbols even where the study used another organism, and not in the table's order.

Column: 478.nxml--Gene
Caption: previous studies of European ancestry, we conducted a test for heterogeneity of the ORs (**Table 4**)  Analysis of heterogeneity between Pima Indians and Caucasians in the association of sentinel SNPs in CDKAL1, SLC30A8, HHEX, IGF2BP2, CDKN2B, and FTO with type 2 diabetesFrequencyCDKAL1SLC30A8HHEXIGF2BP2CDKN2BFTO
Genes (6): CDKAL1 CDKN2B FTO HHEX IGF2BP2 SLC30A8
